Paper: PMC12161473
Source: Rummagene, which extracts columns of genes from supplementary tables. Genes are given as human symbols even where the study used another organism, and not in the table's order.

Column: MOL2-19-1612.nxml-Table_2-Gene
Genes (11): CXCR4 BAP1 CYP1B1 IL6 VHL SETD2 CXCL12 ADAM12 PPIA TNFRSF13C PBRM1
